Gene lists read by software from the paper's tables and supplementary files (Rummagene). Names were converted to human gene symbols, whatever the organism studied; row order is not kept.

Genes (7): CYP4X1, PLA2G1B, CLDN18, CLDN2, SACK1A, HLF, CYP4B1
Column: main.nxml-Table_2-Gene

Paper: PMC12539320
